Paper: PMC10121673
Gene lists read by software from the paper's tables and supplementary files (Rummagene). Names were converted to human gene symbols, whatever the organism studied; row order is not kept.

Column: 41598_2023_32499_MOESM4_ESM.ods-Correlation_SBS87_vs_top_5_expressed_genes-gene; 41598_2023_32499_MOESM4_ESM.ods-Correlation_SBS4_vs_top_5_expressed_genes-gene
Caption: we set out to link their attribution to specific genes (in the Discovery set, \documentclass[1**2**)  Supplementary Table 2
Genes (514): RHOT2, TRIB1, MYH9, RPL7, PNRC1, RPS19, IRF2BP2, HSPA8, EGR1, ATP2A2, ARRDC3, ZNHIT1, MT-ND2, SRSF9, XBP1, STOML2, EIF4B, CD93, AP5B1, ARFGAP1, TCP1, RRBP1, TIMP1, STARD7, CDK2AP2, DDX3X, NUCLEOLIN, S100A10, EXOSC6, SF3B1, RFX5, CHTOP, UBE2M, ATP1A1, SERPINB1, STIP1, ADNP, IRAK1, CDC25B, HNRNPA2B1, FN1, DDX17, GPX4, CHD3, MT-CYB, U2AF2, RSL1D1, RPL6, HCFC1, CHCHD2, IRF2BPL, EIF4EBP2, IGFBP4, DENND4B, PNMA1, SNRNP200, TCEAL8, FBXW5, UBE2Q1, CNN2, MYL12A, OS9, RPS3, FUS, ZMIZ2, CYC1, RPL24, ATP6V1F, KCTD12, DPM3, ZNF281, LDB1, DDX41, MYADM, RBM15B, WDR6, MDH2, SLC25A5, VCP, TRA2B, RPL37, RPS20, ACTR2, CAPN2, MT-ND4, DUSP1, FCGR3A, PCOLCE, MLEC, TMEM185B, FOS, TKT, RPL21, MT-CO3, ZNF146, DDX5, MAN2C1, AURKAIP1, MOGS, SDR39U1, NDRG1, EXOC8, HNRNPA0, HERPUD1, GRN, RPL5, RBM39, DBNL, FRAT2, DNAJB2, NOLC1, DYNC1H1, PCBP1, MAGEF1, EIF4G2, SLPI, CHPF2, PRKCSH, SPARC, TNFAIP2, VEGFB, COL1A2, ZNF768, APH1A, FTSJ3, GOLGA2, HSP90AA1, NXF1, DTX3L, PEBP1, ISG20L2, MAGED2, PSMD2, ZKSCAN1, PSMA7, KLHL9, RPL3, SPTAN1, SSRP1, VEGFA, TGOLN2, ATN1, ITGA3, RPL35, TRADD, ZNF207, ZFP36L1, RPL7L1, JUNB, COL1A1, PPP1R15B, SRP14, GLUL, C1QA, CXCR4, RPL8, ERP29, TMUB1, COPG1, RPS14, HDGF, EMD, COPS6, C6orf120, SDF4, ATF4, LAMB2, DDIT4, NDUFS8, PSMG3, CSTB, MT-CO1, CCDC85B, PDIA3, POSTN, SOX4, AP1G2, NUCKS1, CDC50B, SRRM2, TGM2, LETMD1, FBRS, LTBR, PNN, ATP6AP1, DVL3, CCNL2, HMG20B, C1QB, SF1, CXXC1, MTA2, IVNS1ABP, BCL6, SF3B2, SMARCD2, MT-ND4L, POGK, YBX3, CCT6A, PLAU, NHSL3, HNRNPF, OGT, ADAR, HNRNPD, RAD21, ARHGDIA, PCED1A, EIF3D, EMC10, GANAB, DSP, RPL4, ERGIC3, PLXNA3, LUC7L3, CDK16, RNPS1, MRPS34, MRPL41, BGN, RSRC2, AP2M1, CCT5, NUFIP2, CALU, IMPDH2, RPL10, SNX17, PKM, PSMC3, SLC35B2, IER2, EIF4G1, PPP1R9B, PRRC2C, TNFRSF1A, RPS16, CYCS, ZSWIM8, KRT8, HNRNPA3, IGFBP3, GPS1, CBX3, GAPDH, YIPF3, BCL2L1, CENPB, B2M, SEC16A, NBEAL2, RNF213, HES1, CTBP1, UTP3, USF1, GPRC5A, CAPNS1, MIEN1, GOLGA3, PABPC1, AEBP1, ZNF830, MARVELD1, RPL29, RPL13, KPNA2, ENO1, PLEKHG2, EIF4H, METTL17, MT-ND5, SHC1, EIF4A2, COPA, TMEM214, TPM4, MAZ, MORF4L2, GNB2, MSL1, SLC75A1, IGFBP5, FAM50A, COL6A2, UBC, TRIM56, MEPCE, RPL28, PAF1, HSPA9, SAT1, DCAF16, PDIA4, KPNB1, NCSTN, SRSF4, DHCR24, SERPINH1, SERPINE1, ZBTB7B, EWSR1, YBX1, ATP1B1, TAOK2, APRT, COX5B, UBE2Z, GPX1, HNRNPU, CD14, RAB34, TSR3, KLF6, CTDSP1, ANXA2, FKBP10, ARMCX3, SLC35A4, UBXN1, RBM3, GBA2, TRIM28, UBAP2L, PARP14, FLNA, SFPQ, FOSL2, CNBP, ANKLE2, EIF3G, HNRNPUL1, A2M, PRPF38B, NOP56, OXA1L, PRRC2B, TOMM7, PLXNB2, SUPT6H, DIDO1, EIF3A, RPL31, ANKRD52, MKI67, OXLD1, GRINA, INPPL1, BAZ2A, RBM15, INTS1, MYL12B, FTH1, HSPB1, CSDE1, PNPLA2, UFC1, PTMA, TOB1, TMEM259, EEF2, IRF1, DPM2, RPL9, CNP, DUSP6, ABCF3, RELA, KMT2D, RPL15, ILF3, EHBP1L1, FASN, ZFP36L2, ROMO1, TLN1, CST3, SON, CLTC, MT-ND1, RPL10A, ARFGAP2, LGALS3BP, SRRT, HP1BP3, BLTP2, AHNAK, COL6A1, PLEC, PABPC4, TUBA1A, BAP1, PNISR, TPI1, NFKBIA, APOE, LASP1, EID1, PHB2, SET, COL6A3, PURB, ZRANB2, MPEG1, CYBA, SYNGR2, HGS, KRT18, NOP10, MIDN, ANKZF1, MT-CO2, RNF26, MT-ND6, PIM1, C3, ANXA1, CLK1, IRF3, MAVS, BTG2, ARPC2, FURIN, MCM7, ADM, ACTB, MBD6, HMGN1, KLHDC3, KAT2A, PNRC2, SHMT2, ACIN1, RPS2, PDXK, GNAS, MT-ATP6, ENO2, HEXIM1, RPS4X, KMT2B, SLC50A1, MT-ND3, SLC1A5, CALR, LRP1, CDV3, AHNAK2, TPD52L2, IER5, PPP1R35, RIC8A, EEF1A1, IRF2BP1, HDLBP, CHPF, MDK, SF3B4, RRAGA, SCAF1, CNOT12, KHSRP, SCNN1A, TXNIP, GID8, TBCC, CAPRIN1, SDC1, FKBP8, NDUFV1, USF2, TRA2A, LYPLA2, UBALD2, RHOA, XPO1, MYL6, PLK2, UBQLN2, EIF3B, KHNYN, THBS1, DAZAP1, ARF6, MTCH1, GSTP1, HNRNPH3, BSG, SPP1, NOL3, NOC2L, JUND, BCL9L, MMP14, COL3A1, LAMA5, MARCKS, PSAP, PDLIM7, TOB2, NDUFB10, HNRNPAB, UBTF, HSPA5, NFE2L1, SLC25A1, FASTK, C2orf68, SRSF3, PPIA, ACADVL

Column: 41598_2023_32499_MOESM4_ESM.ods-Correlation_SBS4_vs_top_10_expressed_genes-Unnamed_0; 41598_2023_32499_MOESM4_ESM.ods-Correlation_SBS87_vs_top_10_expressed_genes-Unnamed_0
Caption: we set out to link their attribution to specific genes (in the Discovery set, \documentclass[1**2**)  Supplementary Table 2
Genes (1078): EXOC8, DDX3X, ABHD17A, ACADVL, ADCY6, ACP5, SLC35B2, KRT18, PLXNA3, SIRT7, DNAJC30, NSUN2, SCNN1A, BCL2L1, TPCN1, RBM15B, RREB1, CTBP2, AMOTL2, RBM17, CHPF, ACTR2, IMPDH2, SZT2, OXLD1, SUPT16H, ANKZF1, BCKDK, JUND, GNB1, RHBDF2, SUPT6H, PSMA7, RNF113A, CD93, SETD1B, PPP2R1A, PGRMC1, ARAF, COLGALT1, NAP1L1, RHOT2, HNRNPU, GMPPA, TSKU, WDR6, PRKDC, MT-CO2, SMG5, CAPRIN1, PNMA1, TRIM28, ZNF710, OGFR, ZNF687, RAD21, PNPLA2, CAPNS1, MOGS, CNOT12, TCF25, RBM15, ARFGAP2, SMARCD1, STAB1, UBA7, PCSK7, PRRC2C, ZC3H12A, SF3B4, PSMC3, ZNF513, LRPAP1, LAMTOR2, SAMD9L, UGCG, HELZ2, PRKAB1, SPTAN1, NFKBIA, CLASRP, SF3A2, SNX19, GPX1, GOLGB1, RPS20, ZNF460, RPL15, MDH2, MED8, CSDE1, NOL6, ARF6, MT-ND4L, FASN, PLXNB2, GTF3C2, YIPF3, ICMT, CUL4A, DYNC1H1, IL4R, MORF4L2, C14orf119, RNF145, PUM2, MAN2A2, EID1, B3GAT3, SKI, PDLIM7, TMEM185B, PARP9, TRIB1, MAGED2, CDV3, POLR3D, BAP1, HTRA2, NDUFB10, ASXL1, ROMO1, HNRNPA0, SLC6A6, EPHB4, NUP85, DHCR24, BTN2A1, RNF213, TRIM38, TRIO, PKM, PABPC1, COPB2, ST14, LTBR, PRP4K, MBD6, FAM111A, U2AF2, ZC3HAV1L, IER5, MBD1, MYL12B, HNRNPM, HNRNPAB, SDC1, LMNA, HNRNPA2B1, HNRNPA3, BAZ2A, PDGFRB, MZF1, GID8, IER2, RPS4X, HNRNPF, PHLDA1, SERPINH1, MICALL2, MTA2, EPM2AIP1, NCOA4, BCL9L, SMG1, AURKAIP1, EGR1, COL6A1, B2M, ADAR, DTX3, CBX3, DPM2, LZTS2, MEF2D, UBAP2L, CCT4, PCF11, SRSF11, PARP14, THBS1, MSRB1, PIM2, CHPF2, SNRNP200, SEC16A, SERPING1, SPARC, EDEM1, USP19, MARVELD1, RNF26, FUBP1, SRSF9, TMC6, FOXA1, RECQL4, NADK, TPM4, AGO2, AEBP1, MAN2C1, CSTB, HDGF, RPL35, RPS19, CLK1, PCNP, CENPB, DDX5, CCDC85B, LDB1, ZBTB7A, MYBBP1A, PLXNA1, JUNB, ZNF646, ZRANB2, RAD23B, NDUFV1, PIH1D1, LMAN1, TGFBI, NUDT22, PPP1R15B, EMD, NEK6, HSPA5, SNX33, ANKRD40, CXCR4, DENND4B, PANK2, RFX5, HSPA8, MTCH1, OXA1L, TLN1, ITPA, SKIL, LAP3, PSMD13, UBR4, COPG1, PGD, SAFB, PDXK, SF3A1, APLP2, TRIM47, HEXIM1, KLF2, SLPI, TMEM259, NHP2, HNRNPH2, USF2, FAM50A, CNPPD1, RPS14, XRCC5, NUFIP2, LEMD2, PCOLCE, HSPB1, TMEM115, CD248, HMG20B, HSD3B7, PBXIP1, CASP4, SMARCD2, UBE2C, EIF4B, FASTK, FN1, MCM3AP, DPH2, LETMD1, DDX18, UBE2M, TTC3, ATP6V1F, BTG2, PCED1A, SUPT7L, SLC33A2, MIEN1, SDR39U1, LAMB1, DAZAP1, BTN3A1, ACAP3, ACIN1, REEP4, MXRA5, UFM1, ABCA2, NASP, ACP2, IRF2BP2, SAMD4B, PUS1, SLC1A5, NPLOC4, SEMA4B, APH1A, TBL2, IGFBP5, DUSP6, GATAD1, PIEZO1, ALG2, CHMP4B, GBP1, UHMK1, RBMX, WDR55, MKI67, TGM2, RPL31, MT-ND5, DIDO1, BCLAF1, UBE2J2, DCAF16, COL6A2, STOML2, HGS, BLTP2, LAMA5, CHD3, CCDC137, ALG3, TRMT2A, SF3B1, TPP1, EIF2B4, PPP6R1, DDX55, TBL1XR1, PLEKHG2, THBS3, ARRDC3, HSPA9, LGALS3BP, RSAD1, SYMPK, CALU, SCAF1, ERGIC3, LSM14B, ARID1A, TP53INP2, IPO7, BSG, ARLN, NOP56, TNK2, FLAD1, EIF3D, FBRS, KIFC2, POLR2L, KLC2, ERP29, ACP1, PTPN12, ATF4, DDX41, UTP3, USP21, NR2F2, SLC35A4, C1QB, MT-ND6, ADO, C3, TRPT1, CAD, CTNNB1, CDK4, TSR3, TFE3, FLNB, CHRAC1, YTHDF2, SERINC1, RPS16, RRBP1, MEPCE, CAPN1, GHITM, RPN2, SFPQ, PIP5K1A, GAA, TMEM165, CSK, ZSWIM8, PYCR1, MVP, RBCK1, BAZ1B, IGFBP4, IGFBP3, F8A1, SDF2L1, TPR, SP1, EXOSC6, DDX27, HIF1A, PSMG3, CCT6A, CYBA, NUDT16, C11orf68, RBM5, PIM1, MSL1, BCAM, CALCOCO1, PNRC1, DDIT4, INTS1, ASAH1, ARL1, PDIA3, TRA2A, DDRGK1, CALR, UBC, STAT1, PLAU, TSPYL2, ZNHIT1, METTL17, TIMP1, BCS1L, PSAP, DPM3, UBN1, HMGN1, ELK4, TOMM7, COPS6, RPS3, ITPR3, TAF1C, GADD45A, SLC16A3, POSTN, ZNF121, KPNA2, LARP4B, PDCD5, ENTPD6, A2M, GSTP1, SERPINB6, PRKCSH, ZWINT, PTK2, EIF4EBP2, ZFP36L2, CIC, STRN4, ILF3, PIP4K2C, IK, PRR12, MAVS, KIF1C, RNF10, ITM2B, HSP90AA1, ZBTB1, RPL10, FOSL2, GRINA, INO80E, ZNF768, HNRNPH3, ITGB4, SDF4, PRPF19, HARS2, UBALD2, RPL24, TNFAIP3, MEN1, ZC3HAV1, UBTF, CBX5, MDM4, PLEC, C11orf24, KDM2A, NELFCD, FBXW2, LASP1, NOL3, AP5B1, KHNYN, CAPN2, TXNIP, EIF4G1, POGK, HECTD3, NAT9, RAB34, QSOX1, ARHGAP1, S100A10, SMC1A, IVNS1ABP, STIP1, GLUL, LLGL2, TPI1, KCTD12, ENO1, TRIM52, RSRC2, CPSF7, DBNL, YDJC, THBD, ZNF629, USF1, NOP58, EIF4G2, SCYL1, COX5B, POFUT4, TCP1, RPL7, CDC50B, HNRNPUL1, EP300, DDX17, PABPC4, APRT, PKP3, KRT8, VCP, DNAJB2, SLC25A28, TIAL1, ANKRD11, EIF3B, SLC50A1, LUC7L3, VEGFA, SMC4, TMEM109, NBEAL2, FKBP10, SPATA20, ITGA3, MACF1, TMUB1, UBA2, CCNL2, LYPLA2, LAMB3, PPP1R12C, TNFRSF1A, ZKSCAN1, TSC22D2, ZBTB7B, METTL25B, ZNF281, YTHDF1, TPRG1L, MAP2K7, SETX, CNP, EEIG1, GGCX, SF3B3, KLHL9, DUSP3, PSMD2, SLC29A2, IRF2BP1, CHTOP, UBE2Z, FAM193B, SLC35B1, SRSF3, ECHS1, FKBP8, MED28, DBN1, HUWE1, MT-ND2, RPL8, BOD1L1, EIF3G, NCSTN, ZNF207, FNDC3B, SRSF4, SBF1, ENOSF1, STAT6, DUSP1, CHCHD2, EHBP1L1, TNRC18, RPAIN, IRF1, PPP6R3, ZNF703, AHSA1, ZNF146, SERPINB1, PNRC2, KAT2A, NCOR2, CXCL1, ZNF24, NUMA1, GIPC1, ENO2, NFE2L1, MT-ND3, FIS1, HM13, AP1G2, SMAD3, PRMT5, RPL21, ZMIZ2, SREBF2, COL3A1, SLC2A1, ARPC2, PNN, KLF3, MIDN, ZFC3H1, GSPT1, EPAS1, RNPEP, PYGB, GABRE, KAT5, AHNAK, IKBKB, PAFAH1B1, MRPL41, CTSB, EPPK1, EGFR, MYL12A, RSL1D1, AHNAK2, CORO1B, RPL4, LSR, DLST, ATP2A2, ADM, BRD9, NOP10, CREB3, DSP, SSRP1, MPEG1, SHC1, MCAM, DDX21, IRAK1, GOLGA3, GNB2, SLC3A2, RPL13, TOB2, GALE, EIF3A, DVL1, TRA2B, DMTF1, FUS, CANT1, MYL6, RPL28, PAF1, TOB1, IQGAP1, UBE2G2, SLC25A1, MRPS21, HCFC1, RPS6KB2, KDM5C, ANP32B, CTDSP1, ABCC3, ICAM1, UQCRFS1, PON2, MAPKAPK2, SAT1, EWSR1, ATMIN, PHB2, SLC25A5, CCT5, TNPO2, ATP1B1, D2HGDH, MGAT1, PRMT2, GPS1, TRIP10, DDB1, TMPO, NDUFS8, ESRRA, GPX4, SHMT2, EEF1A1, RBM39, EPS8L2, EIF2S2, PTPRF, DVL3, PCBP2, UBQLN2, YY1AP1, PERP, RBBP6, EIF4H, SLC38A10, SNX17, PLSCR1, GRAMD1A, GANAB, UPF1, SF3B2, RHOA, FLNA, LTBP3, MT-CO3, CDK2, FZD1, CNOT1, TTYH3, YME1L1, MS4A6A, CLTC, MPV17, SUPT5H, TBCC, SYNGR2, CYCS, ATP6V1B2, KLF6, BCL6, ACAD9, ZFR, EIF2AK1, DKC1, ADIPOR1, MCM7, SEC24C, SLTM, THRAP3, TMEM248, MAP3K11, CDC25B, DHX9, SLC6A8, SLC75A1, ZNF384, NACA, SF1, FLOT2, TMEM63A, IMP4, ABCF3, MDM2, ARRDC2, LRFN4, WNK1, PRPF38B, FSTL1, PLD3, TOP2A, MT-CO1, NUCKS1, SMIM15, SRP14, EML3, AFF4, MRPS34, NDRG1, HCFC1R1, TRADD, PRR14, GPRC5A, PCGF1, PTMA, DDX56, HP1BP3, IFRD2, FTH1, TRIM56, SET, UBXN4, MDK, WASF2, PCBP1, MT-CYB, CD14, STK38, NONO, UBR5, MYADM, RPL7L1, SPTBN1, ITGB1, BOD1, SSH3, EEF2, ATP6AP1, YBX1, PSMD3, SEC31A, NOTCH3, DEK, UQCC4, LAMB2, ZDHHC5, UFC1, ANKRD17, RRS1, MT-ATP6, SON, IFNGR1, MAGEF1, SLC38A1, ELMO3, PLXND1, CNN3, RPL37, MBD4, ABT1, PRKAR1A, PRRC2B, NHSL3, HSPG2, PLXNB1, G6PC3, YIPF2, ZFTRAF1, C2orf68, AP3D1, CXXC1, RPS2, GPCPD1, SLFN5, GAPDH, PXN, ZNF587, FURIN, TTC14, KPNB1, C1QA, C6orf120, KDM6B, SRM, PNISR, DCTN1, ACTN1, RBM25, HES1, PPIA, CEP170B, IFI44, POLD2, RNF149, TGOLN2, TUBA1A, FOS, C9orf78, CASP2, FTSJ3, SPP1, NES, RRAGA, CDK16, AP2M1, MLEC, JAG1, MYOF, PLK2, RANBP2, RRP7A, INPPL1, RPL3, ZNF692, ANXA2, ZNF830, TPD52L2, WAC, TNFAIP2, DDX39A, PAPOLA, COL1A2, UBXN6, PURB, SLC10A3, PLOD3, ZFP36L1, LAGE3, NUCLEOLIN, DTX3L, HNRNPD, GNAS, FCGR3A, COL4A1, TIMP3, HERPUD1, ATP1A1, APOE, COL6A3, CNN2, ANKLE2, RIT1, XPO1, RPL10A, FIBP, HDLBP, RPL29, NQO1, WDR26, NOLC1, IRF3, SART1, CNDP2, CAPN15, SPG7, B4GALT1, ECM1, SOX9, B3GNT9, ARMCX3, EMC10, OGT, SAP18, ZNF512B, AGRN, ARFGAP1, EXOC3, SRRM1, SLC4A2, DCXR, UCKL1, TCEAL8, CPSF6, TKT, XBP1, ATN1, UQCRC1, CCAR2, GBA2, RNPS1, MARCKS, ATP13A1, ANKRD52, COL1A1, KMT2E, SRP9, KHSRP, PPP1R9B, ADAM15, SOX4, PPRC1, CNBP, ZNFX1, BGN, FOXRED1, PHC3, CDH1, MLPH, KMT2D, CTBP1, ANXA1, STARD7, DDX42, PSMA4, GOLGA2, NDOR1, ESYT2, RPL6, TMEM214, YBX3, MAZ, MRPL55, ISG20L2, MYH9, TUBG2, CDKN1B, OS9, CD44, ETV6, PICALM, VEZF1, IRF2BPL, RPL9, SUGP2, RIC8A, KIF5B, VEGFB, KBTBD2, SERPINE1, ZNF217, NXF1, COPA, TYROBP, LARP1, ACTB, MT-ND1, POLR2E, ADNP, NCAPD2, TBC1D17, LRP1, VCAN, SRRT, C1orf35, NOC2L, SCAF11, ERAL1, DHX38, KMT2B, PPP1R35, MMP14, RBM3, KLHDC3, EIF4A2, ARHGDIA, FZD5, DCTN2, ARPC5, CRTC2, RPL5, UBE2Q1, PDIA4, PLK3, SOX12, FBXW5, SRRM2, CEP95, MCM4, CSNK1A1, MRPS30, CYC1, TLE3, THBS2, CDK2AP2, PEBP1, RAB7A, RELA, PMM2, TOR4A, DSTN, TAOK2, UBXN1, CST3, MT-ND4, GRN, FRAT2

Column: 41598_2023_32499_MOESM4_ESM.ods-Correlation_SBS4_vs_top_2_5_expressed_genes-gene; 41598_2023_32499_MOESM4_ESM.ods-Correlation_SBS87_vs_top_2_5_expressed_genes-gene
Caption: we set out to link their attribution to specific genes (in the Discovery set, \documentclass[1**2**)  Supplementary Table 2
Genes (250): JUND, PDIA3, NUCLEOLIN, DDX3X, PPP1R15B, SYNGR2, TNFAIP2, DDIT4, SLC25A5, MCM7, GPX1, FASTK, HSPA8, COPS6, CSTB, CTDSP1, ACIN1, ARHGDIA, NOP56, XBP1, PSAP, AHNAK, TPM4, CYC1, MDK, NFE2L1, EGR1, CCT5, SRRM2, VCP, RPL8, DSP, TPI1, MT-ND4L, UTP3, MAGEF1, FLNA, OGT, MLEC, DDX5, TIMP1, MYL12A, PNN, MT-CO1, FAM50A, DYNC1H1, TNFRSF1A, IRF3, MYL6, SLC25A1, PRKCSH, IGFBP3, AEBP1, GLUL, IVNS1ABP, AP2M1, VEGFA, MT-ND2, RPL35, RPL4, DDX17, FBXW5, MOGS, RPS14, HEXIM1, EHBP1L1, TRA2A, IRF2BP2, MT-ATP6, SET, IRAK1, EIF4G1, MT-CYB, APH1A, HNRNPA3, RPL13, MARCKS, ZFP36L1, CD14, CDV3, YIPF3, DUSP1, IER2, HSP90AA1, GNB2, CALR, KHNYN, C1QA, SF3B2, RPS3, APOE, RNF213, SF1, HNRNPA2B1, RPL10, RPL29, FASN, PARP14, HNRNPH3, SAT1, UBC, SPARC, BGN, CAPNS1, RPS4X, RPL31, RPL21, CSDE1, EIF3G, JUNB, ATP1A1, TRIM56, CYBA, UBXN1, COL3A1, RPL9, YBX1, FOS, MT-ND1, RPL5, S100A10, UBE2M, DTX3L, EIF4B, RPL10A, HNRNPF, MIDN, CCT6A, MRPL41, RPL28, ENO1, RPS19, PCBP1, RPS2, RPL37, CENPB, ATF4, GANAB, CHCHD2, KHSRP, RPS16, EIF4G2, HNRNPU, NFKBIA, MT-CO3, CCNL2, COL6A3, RPL6, ATN1, HSPB1, PABPC4, ACTB, MYH9, RPL24, IMPDH2, APRT, RBM39, TXNIP, NDRG1, PLXNB2, GPX4, TRIM28, SOX4, PABPC1, TGOLN2, FN1, OXA1L, BSG, WDR6, KMT2D, PKM, ARF6, RPL3, KLF6, RRAGA, RHOT2, AURKAIP1, MT-ND3, COL1A2, GAPDH, ADAR, SERPINH1, PNRC1, COL6A1, HMGN1, SF3B4, MT-ND4, EEF1A1, TLN1, RPS20, SON, COL1A1, SRRT, ZFP36L2, HNRNPAB, FOSL2, HSPA5, INPPL1, CHPF2, GRN, PLEC, MMP14, FTH1, TUBA1A, EEF2, MORF4L2, COX5B, RBM3, RPL15, FUS, SFPQ, LGALS3BP, ATP6V1F, CLK1, MT-ND5, CNBP, RPL7, EID1, MTA2, PNMA1, THBS1, MT-CO2, GRINA, KRT18, RNF26, TRA2B, MT-ND6, SSRP1, NDUFB10, ROMO1, PTMA, EIF4A2, U2AF2, PHB2, KCTD12, ANXA2, ACADVL, PSMA7, IGFBP5, BLTP2, NDUFV1, NOP10, SRP14, PSMD2, BTG2, SRSF3, HNRNPD, MRPS34, GSTP1, COL6A2

Column: 41598_2023_32499_MOESM4_ESM.ods-Correlation_SBS4_vs_TCGA_genes-Unnamed_0; 41598_2023_32499_MOESM4_ESM.ods-Correlation_SBS87_vs_TCGA_genes-Unnamed_0
Caption: we set out to link their attribution to specific genes (in the Discovery set, \documentclass[1**2**)  Supplementary Table 2
Genes (21): NOTCH1, RIT1, BRAF, MGA, KEAP1, CDKN2A, U2AF1, NF1, ARID1A, NFE2L2, SMARCA4, PTEN, TP53, SETD2, STK11, RBM10, EGFR, KRAS, RB1, PIK3CA, HLA-A

Column: 41598_2023_32499_MOESM4_ESM.ods-Correlation_SBS4_vs_TSO500_genes-Unnamed_0; 41598_2023_32499_MOESM4_ESM.ods-Correlation_SBS87_vs_TSO500_genes-Unnamed_0
Caption: we set out to link their attribution to specific genes (in the Discovery set, \documentclass[1**2**)  Supplementary Table 2
Genes (405): DICER1, H3-4, HGF, BCR, PAX8, ASXL1, FRS2, CBFB, PLK2, CHD4, ERBB2, MYB, KLF4, TET2, NOTCH3, FGF7, SOX17, STAT4, IRS1, MST1, JAK2, FANCL, DIS3, NTRK1, TP53, LRP1B, AURKA, FGF6, IGF1R, SMC1A, SETD2, ETV5, PAK1, RUNX1, HOXB13, MLH1, COP1, DNMT3B, RAB35, DAXX, CDK4, EPHA3, NSD1, SUZ12, FGFR3, TRAF2, STAT5A, FGFR4, FGF8, RPTOR, EIF1AX, BCORL1, PMS1, MAP3K13, CTNNA1, ARID2, MGA, H3-5, MAGI2, RAD21, PIK3CG, KIF5B, MITF, PLCG2, H3C1, AXIN1, GNA13, MST1R, ATRX, MAPK1, DNAJB1, FGF4, CXCR4, GATA1, LZTR1, TOP1, TP63, STAT5B, YAP1, RPS6KB2, PTPRT, RHOA, EPCAM, MDC1, CRLF2, H3C8, SOX2, ERCC4, KMT2D, DNMT1, SPEN, MAP2K1, BARD1, ATM, PPP2R2A, ESR1, MLLT3, NTRK2, NKX2-1, PIK3R2, E2F3, BLM, VEGFA, H3C13, YES1, EGFR, U2AF1, PPARG, NUP93, NFKBIA, ARID5B, MED12, GATA3, NBN, RASA1, PAK5, HLA-C, ERCC3, FLT1, RUNX1T1, PAK3, KMT2C, NEGR1, NCOR1, BCL6, H3C7, SMARCA4, EP300, ERCC2, ATR, PALB2, PRKAR1A, QKI, FANCA, H3-3B, PRKCI, EWSR1, GNAS, TGFBR1, MYCN, FOXA1, RIT1, FANCE, IGF2, FGF19, MUTYH, RBM10, FLI1, CHD2, NOTCH4, BRCA1, TNFAIP3, CYLD, SMAD2, CD276, BRAF, KLHL6, SDHB, FOXL2, RECQL4, POLD1, FGF14, SNCAIP, PDPK1, ETV1, TGFBR2, LATS1, MEF2B, IKZF1, IDH1, CUL3, GREM1, FLT3, CBL, BCOR, CHEK2, KDM5C, SETBP1, MDM2, MAP3K4, AKT3, TRAF7, RAF1, H3C12, ADGRA2, FGF3, PPM1D, SMO, PPP6C, PMS2, ERBB4, JAK3, ZFHX3, KDR, PPP2R1A, PRKDC, FAS, ASXL2, CDKN1B, ZNF217, TAF1, FAT1, ZBTB7A, PTPRD, INSR, GNA11, RICTOR, KEAP1, TCF3, TSC1, AXL, ETV6, B2M, IRS2, DCUN1D1, MYOD1, NOTCH1, CCND2, XPO1, RET, IGF1, PHOX2B, REL, NCOA3, SMARCD1, PRKN, EPHB1, TBX3, CDH1, RNF43, RPS6KA4, CDK6, PDGFRA, SMC3, SPTA1, ROS1, FYN, SMAD3, RPS6KB1, AR, BMPR1A, TSC2, GATA4, ANKRD11, AXIN2, DDX41, MAX, EPHA7, FOXO1, ALK, CSF1R, PDCD1, PREX2, ETV4, MSH3, PIK3C2B, CASP8, GRIN2A, RAD50, WT1, EIF4E, PHF6, PTCH1, HNF1A, FBXW7, ERCC5, NF1, ARAF, H3C11, NUTM1, GABRA6, EML4, PIK3C3, BRIP1, XIAP, CEBPA, GRM3, MTOR, H2BC5, ERBB3, DOT1L, SOX9, CHEK1, NOTCH2, DHX15, STAG1, MSH2, TSHR, LATS2, SH2D1A, PIK3CA, SDHC, NTRK3, MDM4, PIK3CB, DDR2, PNRC1, MSH6, FGF10, SLX4, IFNGR1, BCL2L1, FANCD2, ERCC1, STAG2, SLIT2, CALR, FGFR1, PDGFRB, ARID1B, SMARCB1, RAD52, ARID1A, KMT2B, KRAS, CTNNB1, FGF23, IL10, H3C6, STK40, MEN1, CTLA4, TET1, HSD3B1, FH, POLE, PAX5, ABL2, STK11, FLT4, CDK12, EMSY, CUX1, SF3B1, PAX3, RB1, BRCA2, KIT, FLCN, ICOSLG, CREBBP, NFE2L2, PTPN11, PTPRS, AKT2, PIK3R1, IL7R, FUBP1, DNMT3A, CCN6, PTEN, KEL, KAT6A, FGFR2, EIF4A2, EZH2, GATA6, GLI1, PBRM1, HLA-B, PIK3C2G, CSNK1A1, CARD11, TFE3, RAD54L, SH2B3, CD79B, ZNF703, CIC, ACVR1B, SMAD4, HSP90AA1, CDKN2A, FGF5, INPP4A, TFRC, TOP2A, RANBP2, CDC73, NRG1, HLA-A, GSK3B, KDM5A, PAX7, BCL2L2, GATA2, VTCN1, BAP1, MAP3K1, CTCF, NF2, ZRSR2, INPP4B, PGR, TENT5C, PIM1, APC, TMPRSS2, INHBA, ANKRD26, FOXP1, RYBP, BTK, EPHA5, ABL1
